Source: Rummagene, which extracts columns of genes from supplementary tables. Genes are given as human symbols even where the study used another organism, and not in the table's order.

Genes (19): RPS27, RPS15, RPS17, RPS28, RPS23, RPS25, RPS20, RPS5, RPS24, PSMD1, RPS29, FAU, RPS19, RPS13, RPS21, RPS16, RPS18, HTR1E, RPS26
Column: 12889_2025_25079_MOESM1_ESM.docx-3-

Paper: PMC12581293
